Paper: PMC13720809
Gene lists read by software from the paper's tables and supplementary files (Rummagene). Names were converted to human gene symbols, whatever the organism studied; row order is not kept.

Column: v1.xml-Table_1-Gene_Protein
Genes (6): CDK2, CDK4, CDK6, MDM4, MDM2, TP53

Column: mmc3.xlsx-Correlated_E2F_and_EMT_targets-Supplementary_Table_3_List_of_correlated_E2F_and_EMT_target_transcripts_and_proteins_plotted_in_Fig_7G_and_7F
Genes (162): SMC6, ZW10, TUBG1, POLE4, MCM7, SSRP1, LMNB1, PPP1R8, ANP32E, DEK, PRIM2, CDKN1B, SRSF1, XRCC6, SMC4, NUP205, NUP107, TIPIN, UNG, SPC25, PRPS1, POLD2, TRA2B, SPAG5, GINS4, LBR, NCAPD2, RBBP7, NOP56, CIT, GSPT1, CDCA3, IPO7, TOP2A, PCNA, PDS5B, UBR7, CCNE1, MLH1, JPT1, RAD21, CDK4, FASTKD4, PAN2, DIAPH3, AURKB, CHEK2, EED, CBX5, ILF3, DUT, CNOT9, MKI67, TUBB, EZH2, CDC20, PLK1, STAG1, CSE1L, HELLS, H2AX, MCM2, SMC1A, ORC2, STMN1, RNASEH2A, PHF5A, MAD2L1, HUS1, RFC3, DSCC1, NUP153, POLE, RFC2, CDCA8, SYNCRIP, UBE2T, TMPO, CHEK1, POLA2, MCM6, NASP, CDKN1A, BUB1B, LIG1, MCM3, SNRPB, RAD1, EXOSC8, PRKDC, BRCA1, PSIP1, NAA38, MRE11, POP7, POLD3, PNN, TIMELESS, MTHFD2, NAP1L1, PRDX4, RANBP1, CTCF, NME1, RACGAP1, KIF2C, CKS1B, AK2, HMMR, TK1, MCM5, RPA3, UBE2S, SHMT1, SRSF2, RFC1, CTPS1, RAN, LUC7L3, NOLC1, MCM4, TRIP13, RPA1, HMGB3, PA2G4, RAD50, SLBP, RPA2, GINS3, HMGA1, KIF22, BRMS1L, KIF4A, PAICS, NBN, SMC3, DDX39A, EIF2S1, TFRC, POLD1, DCTPP1, RRM2, HMGB2, GINS1, AURKA, RAD51C, ASF1A, PMS2, NUDT21, PSMC3IP, CDK1, DNMT1, CCNB2, ATAD2, LYAR, DCK, KPNA2, DLGAP5, HNRNPD, MSH2, XPO1, TACC3

Column: mmc3.xlsx-Correlated_E2F_and_EMT_targets-Unnamed_4
Genes (85): PLAUR, TAGLN, BASP1, PPIB, DPYSL3, COL7A1, ITGA5, FSTL3, LAMC1, SDC4, TPM1, DST, NNMT, ITGA2, NOTCH2, GPC1, ITGB5, FLNA, CD59, MYLK, PLOD3, TGM2, SFRP1, ITGAV, SDC1, DAB2, PVR, TPM4, COPA, COL5A2, JUN, COL4A2, CDH2, SERPINH1, AREG, MCM7, TFPI2, PLOD2, VIM, CD44, SERPINE1, TNFAIP3, TGFBI, ACTA2, PLOD1, RHOB, COL12A1, SLIT3, FN1, LRP1, FSTL1, LOXL2, NT5E, THBS1, THY1, FBLN1, GJA1, CDH1, ENO2, IGFBP3, GLIPR1, CCN1, WIPF1, SERPINE2, IGFBP4, CAP2, DKK1, COL4A1, TPM2, FERMT2, ITGB1, FAS, PFN2, CAPG, COLGALT1, FGF2, IGFBP2, TGFB1, QSOX1, CADM1, P3H1, SNTB1, CALU, CALD1, LGALS1
